Source: Rummagene, which extracts columns of genes from supplementary tables. Genes are given as human symbols even where the study used another organism, and not in the table's order.

Genes (27): HR, CDKN2B, SFRP2, BNC1, BMP3, ALX4, HIC1, CDKN2A, APC, RARB, SFRP1, RASSF1, WNT5A, NEUROG1, SST, MGMT, TAC1, ESR1, MLH1, NPTX2, BRCA1, VIM, PENK, GSTP1, TFPI2, CHFR, EYA2
Column: oncotarget-08-93942.nxml--Gene
Caption: to the final stage classification. By univariate screening, eight genes (BNC1, GSTP1, MLH1, SFRP1, SEPT9v**2**)  Hazard ratio for each gene based on univariate Cox regression analysisHRALX4APCBMP3BNC1BRCA1CDKN2BCHFRESR1EYA2GSTP1HIC1MEST1v2MGMTMLH1NPTX2NEUROG1RARBRASSF1ASFRP1SFRP2SEPT9v2SSTTFPI2TAC1VIMWNT5ACDKN2APENK

Paper: PMC5706846
